Source: Rummagene, which extracts columns of genes from supplementary tables. Genes are given as human symbols even where the study used another organism, and not in the table's order.

Genes (6): C2, C3, C7, C5, C6, C4A
Column: materials-13-02918.nxml--Unnamed_0
Caption: setting time were tested according to GB/T 1346-2011. The mixture proportions are shown in **Table 3**  Mixture proportions of cement paste samplesC1C2C3C4C5C6C7C8

Paper: PMC7372461
